Paper: PMC4808934
Source: Rummagene, which extracts columns of genes from supplementary tables. Genes are given as human symbols even where the study used another organism, and not in the table's order.

Column: ijerph-13-00271.nxml--Expression
Caption: The names of tested imprinted genes in both mouse and human were listed in **Table 1**  List of the imprinted genes examined in TM-4 Sertoli cellsHumanPHLDA2PLAGL1PPP1R9APWCR1MEG8SGCESLC22A18SLC22A2*SLC22A3*SNRPNSNURFTFPI2UBE3AZIM2
Genes (9): ANO1, CDKN1C, CMKLR2, DDC, DLK1, GNAS, GRB10, IGF2, IGF2R

Column: ijerph-13-00271.nxml--Expression_2
Genes (13): KCNK9, KCNQ1, KLF14, MAGEL2, MAGI2, MEST, MKRN3, NAP1L5, NDN, NNAT, NTM, PEG10, PEG3

Column: ijerph-13-00271.nxml--Unnamed_9
Genes (10): PHLDA2, PLAGL1, PPP1R9A, SGCE, SLC67A1, SNRPN, SNURF, TFPI2, UBE3A, ZIM2
